Source: Rummagene, which extracts columns of genes from supplementary tables. Genes are given as human symbols even where the study used another organism, and not in the table's order.

Genes (12): HBB, G6PD, ETFDH, SRD5A2, ATP7B, GAA, CFTR, GLA, GALT, SLC25A13, PAH, HEXA
Column: 41598_2025_Article_3399.nxml-Table_1-Gene_tested

Paper: PMC12125286
